Gene lists read by software from the paper's tables and supplementary files (Rummagene). Names were converted to human gene symbols, whatever the organism studied; row order is not kept.

Genes (16): ADGRA2 ARAF ASXL1 ATIC CCNE1 CXCR4 LRP1B NSD2 PIK3C2B PLCG2 PMS1 ROS1 SDHA SPTA1 TOP1 XRCC3
Column: 13000_2023_1330_MOESM3_ESM.docx-0-gene
Caption: Supplementary Table 2 15 somatically acquired gene mutations detected by next-generation sequencing. chr: chromosome; Ref: reference; Alt: alteration; freq: frequency; SNV: single nucleotide variation

Paper: PMC10061849
